Gene lists read by software from the paper's tables and supplementary files (Rummagene). Names were converted to human gene symbols, whatever the organism studied; row order is not kept.

Genes (5): FLVCR1, ABCB10, SLC48A1, ABCB7, ABCB6
Column: v1.xml-Table_1-Protein

Paper: PMC3079059
